Source: Rummagene, which extracts columns of genes from supplementary tables. Genes are given as human symbols even where the study used another organism, and not in the table's order.

Genes (34): CD164, JTB, SYN2, UROD, ZNF236, ELOVL6, NUCKS1, EGLN3, HEY1, CCNG2, DTWD1, THRA, SEMA3F, ELOVL2, TDRKH, PHEX, CCNA2, USP20, AKIP1, TINAGL1, PAPOLA, KCNJ8, ICMT, GATB, EPHA1, PAX7, CD22, SHOX, EIF4ENIF1, CCT8, TM6SF1, MID1, RIOK3, SUPT20H
Column: mmc1.pdf-152-HIC2

Genes (50): ADIPOR2, ECE2, IMMT, CCT2, YOD1, CEP162, HEATR1, BCKDHA, HMGN5, LPXN, PSMD4, ME1, SMTN, EOLA2, MEIS1, WDR62, DPYSL4, FCGR2A, BRCC3, NACA, CALCRL, RFC5, BCL2L11, NOLC1, CHMP6, ZBTB43, NDUFB8, FOXN2, GABRR2, ALOX12B, CNPY3, KMT2B, MTAP, CANX, DNAJC2, BZW1, LAMTOR5, REN, MANBA, USP10, SEC61B, OPRPN, PBXIP1, HABP2, IFFO1, ABI2, RGS12, FERMT2, NDUFB7, GEMIN2
Column: mmc1.pdf-153-NAA60

Genes (38): POLR1B, ATP6V1A, NAA60, EPOR, SEC14L5, TAF9B, PRRC1, PAK4, CKM, RARRES1, EXOSC8, RABL6, METTL3, TMEM9B, PLA2G12A, MORC2, DNAH9, MRPS18B, RPL41, EIF3M, ZNF3, DCPH1, CHST3, BATF3, ATP6AP2, FAM50B, AIP, MTF2, CAPN3, SFRP1, PLPBP, OGG1, RNF208, TRIM14, ZSCAN9, SP2, NTRK3, SLC30A5
Column: mmc1.pdf-154-RHOD

Genes (56): TCN1, RPL30, RCOR3, DHRS2, TBL2, MAPT, CPSF6, ZNF124, GALNT1, SLF2, MRE11, AMPD1, NPR1, FGFR3, NDUFA7, SPTA1, TM4SF20, HS6ST1, DCT, SEMA6C, RPS6KA5, MUC3B, EIF5B, WNK1, HDLBP, CYB5R2, BBLN, HOXD12, GCDH, NONO, KCNK7, KIF5A, RBM12, PIP5K1B, DHODH, DIP2C, MRS2, KIN, GARRE1, CAPN7, LYPLA2, BANF1, KIAA0232, GABRG2, ALDH6A1, SLC11A1, POU6F1, OR1D2, SIKE1, NRF1, SRSF5, PTGER3, TCF7L2, UTP25, DOK3, HADH
Column: mmc1.pdf-155-CALHM2

Genes (47): TRAIP, SALL2, UBL5, CAV1, SS18L2, TMSB4Y, CILP, RBM25, DDX27, NIP7, CD53, CAMK2B, MUL1, MBD4, DTX3, SLC22A11, EGFR, AKAP13, ATRAID, MUSK, CIAO2B, SP1, B4GALT7, SDHD, TMEM147, CYP4F12, TMEM161A, PLCH1, ENTR1, BMP3, HRAS, ZDHHC17, CD84, SLC6A14, STX4, NDUFA6, ATP5PB, MAS1, GSTM1, FOXN1, TBXA2R, SLC2A4RG, CD82, FZD2, GHITM, ALPK3, RIOK2
Column: mmc1.pdf-156-Unnamed_0

Genes (50): H4C4, CFLAR, TNPO1, ANKRD12, MMP13, ASF1A, FBRS, SUPT20H, XPOT, MTERF3, THYN1, SLCO4A1, MPIG6B, DYNC2H1, ARPC5, CD37, AJAP1, KRT2, CREBZF, PPP1CA, RTN4, BRD4, SIGLEC9, ARPP19, ETF1, AQP4, CD33, FUBP1, RPS27, IL17A, EDF1, ACVR1B, BUB3, TTF2, CYLC1, ANKRD36B, MEX3D, TP53BP2, CAPN5, TKTL1, PANX1, NOCT, SLC4A4, DOCK1, HOMER3, AAK1, RABEP2, TIMM10, KSR1, IGFBP5
Column: mmc1.pdf-157-UTP20

Genes (45): PAX8, PHTF1, INTS6, YES1, ABCA4, ERCC1, TGDS, TEX261, RAB3B, ANP32D, ATG7, KITLG, SLC4A1, DNA2, GTF3C3, ODF2, MRGBP, ALDH6A1, TMED5, PLXNA1, CYCS, USE1, SNAPC3, CES2, CELSR2, CEP83, LCAT, CLTA, PMP2, MED13L, TRIM3, PCDHGC3, NDUFB8, SP110, PDIA4, KPNA1, RNF7, USP47, CRLF1, PREPL, PCDHGA1, ZXDC, RAN, CPA2, PCYT2
Column: mmc1.pdf-158-ERGIC2

Genes (47): NAGA, TNFRSF21, OXSM, IGF1, CC2D1A, ULBP1, METTL17, EEF2, PAEP, APAF1, TBC1D8, SDHB, ETV6, PHLPP1, FZD1, C6orf120, KLK8, CNNM1, EGLN1, AHNAK2, BAG6, CYREN, TMEM184B, LRP6, ZNF592, CLN3, SLC25A30, SRSF5, PFDN4, NGRN, PMPCB, SUMO3, SH3BGRL, MCF2L, TRIM24, STEAP1, UTP14A, ACTL6B, CD47, NDUFA2, PRR15L, SERPINA5, LYPLA1, TUG1, PAPPA2, EPB41, COQ8A
Column: mmc1.pdf-159-MCC

Genes (41): VPS33A, FBXL6, PI4KB, SLC17A5, CIZ1, NTAQ1, RRBP1, NCAN, LFNG, TIPARP, ENOSF1, KCNC2, FBXO28, CACNG1, COQ6, RDH11, IGBP1, MAPK14, DNAJC4, MLH3, ARFGEF2, TNKS, LMOD1, TMEM144, KLK11, RBM22, MPPED2, CCT5, TMC6, SUPT7L, CARD10, RMDN1, CST5, NDUFA2, CSHL1, DRD5, TMEM97, SCRN3, RING1, KCTD20, STAG1
Column: mmc1.pdf-160-CTR9

Genes (46): HPGD, CASP3, CAV3, SYT1, SMG6, PLEKHG6, IGFBP3, PIGH, TNK2, GTPBP6, CD22, KCNMA1, NFYB, SUB1, HSP90B1, PURG, PTP4A1, MCM9, OGFOD2, NRL, SASH1, ELMO2, CLCN1, POLA2, ADNP2, ADRB3, HNRNPDL, ST13, NKAPD1, MYOD1, ATP6V1D, REG1A, CACNB1, FRMPD4, CLCNKB, MYDGF, ATG4B, HTR1E, RUSF1, SUGP2, SLC35D2, DPP3, OSBP, TLK1, FAHD2A, CLDN9
Column: mmc1.pdf-161-MAP2K4

Genes (43): ETFB, INSR, WDR12, EML2, P4HA1, ANGPTL3, IKZF1, QTMAN, CA4, IPO13, CCT6B, SNRNP27, CTSL, RAPGEF6, EDF1, USP32, CSPG5, CYP2C9, PIP5K1A, SUPV3L1, APOH, EFNA1, RAMP3, IQGAP2, SLC35B1, RARG, ANKRD53, TRAK2, FAF2, ABRAXAS2, MT1F, NHLH2, SCLY, DOCK3, FPGT, PDCL, CLIC5, GIN1, COX11, SLC13A3, TCTA, GSPT2, GPAA1
Column: mmc1.pdf-162-APPL2

Genes (44): DRICH1, MACROH2A1, ADAMTS7, CCNG1, XIAP, UBR2, STX3, PSG2, IRF4, APEX2, HMGB1, DVL3, ADD1, DPF1, DHODH, SUMO3, NPC1, CTAG2, RNF167, ANKRD12, HNRNPDL, IFT38, E2F3, MYO16, PSENEN, CTC1, EXOC7, PDHA2, ERF, NMT1, MMP24OS, CEACAM6, ZNF14, NOC4L, AZIN1, PSMB4, NEUROD2, MRPL16, AKAP6, TTC31, KLHL18, PRDM8, SULT2A1, CYBRD1
Column: mmc1.pdf-163-MUS81

Genes (44): SIRT3, SLC1A4, CUL5, GEMIN6, TBC1D2B, YY1, ZNF8, BRF2, TRAPPC13, FGF16, OPRM1, NFASC, CCL25, HSPA13, GRB10, PDE1A, RRAGD, SERINC2, KLK10, CYBB, TGFA, HAGH, PSME4, DESI1, RPL22, AKAP17A, HDGFL3, NCOA1, ZNF286A, MAX, KRCC1, SNRNP40, BCL7A, MROH7, CDC16, SRSF1, COG4, IER3, TMCO1, PFDN5, DUSP4, ZNF362, ERP44, PCDHB13
Column: mmc1.pdf-164-SRGN

Genes (42): APLP2, GMFB, POLR1E, SMAGP, LY6D, CYP4A11, H2AZ1, MBD5, LILRB3, HSPA9, PPP3CA, MAEA, BICD2, ZFYVE21, LAGE3, EPHB3, PPFIA1, SHISAL1, AAAS, PHB1, DHPS, IPO7, NMRK2, NRP2, IGF2BP2, OGFOD3, ERCC1, THRA, ANXA9, MLF1, BCKDK, AKR1A1, NENF, RHEB, SNTB2, CDC42, IGFBP5, OR10C1, ST8SIA3, OSBPL9, FAM13B, NFIB
Column: mmc1.pdf-165-SLK

Genes (45): GPR27, FZD6, GPR31, MAP7, ICOS, RFC3, FNTA, PDGFRB, GRM4, KAT5, CCN4, CHRNA5, MKLN1, ABHD6, ZNF652, GDPD2, NEK3, CYLC1, FAM50A, PSKH1, ATP8A1, ATP5MG, ZFYVE16, MLLT10, MYOZ3, ZNF536, SCARB1, QTMAN, PTPRS, FZD5, MAP3K7, S1PR2, RC3H2, PABPC1, DDX3Y, STOM, PQBP1, CBFB, HFE, ALDH1B1, MIA, SRSF7, GTPBP4, COX5A, GLRA1
Column: mmc1.pdf-166-FOSL2

Genes (51): HNRNPDL, SNRPB, NRAS, GAPDH, KAT6B, ABCA3, OPA3, AVPR1A, MYRF, CXCR4, FXN, RNF187, DCX, SMIM10L1, CALHM2, WTAP, KRT13, IDH2, ERGIC3, MSH2, TDRD1, IMPACT, SAT1, TOR1AIP2, HCLS1, CLCN3, BABAM2, TANK, SEC63, RYBP, TMBIM6, ACOXL, SULT2B1, GP1BA, SEMA3B, FGFR2, CCNI, DOK5, TMEM106B, DUSP6, LUZP2, UBE2B, FPGS, SSTR1, MS4A3, COA3, WDR74, ALOX5AP, GSTO1, CDKN1C, SNAPC4
Column: mmc1.pdf-167-CAB39

Genes (42): RING1, YIPF3, WEE1, HPRT1, BMP4, CASR, LIG4, DACH1, GFAP, PTPRR, RETREG2, KCNN3, PITPNB, SHMT2, B4GALT7, SIRT1, DPEP2, TNXB, IL21, CLN5, DNAJC9, INTS5, IMP4, CHPF, CSTF3, PRDM10, APOO, SRRT, IRS2, PPIE, BCAP29, DDOST, DNMT1, RPS16, ARAF, SMTN, RIMS3, SNRPD1, ATXN1, VPS13D, NRP2, THOC2
Column: mmc1.pdf-168-KLHL20

Genes (47): MEGF9, NR4A2, SIRT7, PCDHB11, THADA, ME2, HNRNPAB, ZMYM4, HEXB, RBPJL, ASCC1, RYBP, EIF3J, HYAL4, SLBP, ACAA1, CBLC, SGCA, KIF25, CYFIP1, TGFB1, DEPP1, PDAP1, DCBLD2, ANK2, H6PD, THRA, PDCD1, GSTM1, SUPT6H, HSD17B7, TLE4, POLR2H, STK38, AFF2, NFKB1, HMBOX1, NUP50, MRPL4, DPM1, UBOX5, ARF6, TMEM14B, CHFR, KLK7, SGSM2, PPP2CB
Column: mmc1.pdf-169-PDX1

Genes (41): SQLE, TSSK2, FAM216A, MCAT, MCCC1, GABBR2, CCR9, ARMC8, GRIN2B, CCT7, TWF2, EIF2B3, SLC8A1, ACTR2, COL4A1, TMEM151B, LHX2, STC1, NIPSNAP3B, RYR2, UTP25, CGGBP1, EXOSC9, LYN, INTS13, PNRC2, HTRA2, ATP5IF1, TDRKH, NFYA, CTTN, GRIP2, U2SURP, YIF1B, ATP5PD, RNASE1, RUFY3, WNK1, ZNF136, RABEPK, SLC30A1
Column: mmc1.pdf-170-ASAH1

Genes (45): DARS1, NTRK3, ANKRD11, NSFL1C, SLC9D1, APPBP2, TCEAL2, SERPINF2, RNF170, EPOR, SASH1, MPG, FHL2, MOB1A, RBM26, TCTN2, TNIK, MRPL17, RAPGEF3, PAXBP1, MKRN2, FERRY3, EML2, PCGF2, MTMR1, COX7C, CEACAM6, PREPL, CLTB, PNN, ACADVL, MYL4, GABRB1, HGF, UPK3B, OR2J3, ICOSLG, MAGOHB, AVPR2, VEGFA, TRIM38, CIZ1, PAPSS1, AAK1, XRCC4
Column: mmc1.pdf-171-PAF1

Genes (53): GNB1, HSF4, RPL9, CEP350, SSR1, CFLAR, B4GALT4, DYNC1I2, ARCN1, CDV3, ENOSF1, NCAPH2, TPM1, ANGPTL4, BMP2K, CTBP2, PPP1R11, DET1, CDK2, FGF13, TPRKB, PTPRH, POLR3C, DDO, TCF7L1, DRG1, IFNGR2, RFX5, TEAD1, NEU1, TNKS2, PHF7, CRADD, ACADSB, NUDC, CDK5R2, LILRB3, KMT2A, ATP5F1D, STMN1, SEC14L4, KDM5B, TOMM22, USP12, ARHGAP35, OVOL2, NME6, PTPRJ, OR3A2, PEX2, USP11, KDELR2, NSUN7
Column: mmc1.pdf-172-BAG1

Genes (37): DNPEP, GOSR2, MTRR, PATZ1, MORF4L1, ATP6V1A, VWA7, DIAPH2, BLZF1, LARP4, SCAMP5, ARFGAP1, NARS1, DSC2, ZER1, SFRP4, NARF, DMC1, CSHL1, PCGF3, DNM2, POLQ, MAN1A2, HCCS, OTUD3, RBP1, SERINC3, MLPH, ZNF426, ECPAS, GNAL, LAMP1, APTX, SLC25A11, ADAM12, NCR3, SCAMP3
Column: mmc1.pdf-173-MED14

Genes (37): NAA35, SFN, GALNT1, TYW2, BRD8, PPWD1, CBX6, NOSIP, SLC24A1, TEF, HSD11B2, DDX17, SLC12A2, BTF3, VGLL4, MOSPD2, SGPL1, GSTM2, NRXN3, EIF4H, WIPI2, CEMIP, UBE2I, ICOSLG, GAS7, CYP2D6, ZBED8, RREB1, BRAP, ATP7B, PHACTR2, ADCY9, MGMT, ATP6V0E1, PSMB5, SLC29A3, ZBTB5
Column: mmc1.pdf-174-PPFIA1

Genes (33): TP63, FAM174C, WNT7A, ST6GALNAC5, NPAP1, SEL1L3, PPIF, PDIA6, AKAP8L, REEP2, PCM1, MEN1, PSMC6, H1-3, WDR46, RO60, PIGO, CALB1, TBC1D31, CLTCL1, NUP85, MTUS2, PKNOX1, FUT6, ADCY1, METTL18, TMCO1, TJP3, HINT1, AJAP1, USP10, SOX1, MYH7
Column: mmc1.pdf-175-ABHD6

Genes (42): NR2F6, CRKL, OR2B2, SPCS2, HCFC1R1, HEATR3, ANGEL2, FUBP1, A4GNT, SCD5, ZNF500, ECHDC2, TACC2, NALF2, SBNO1, PSMD12, PARP16, TMEM254, NEK9, VEGFA, KCTD9, ODAD2, EIF5B, NFKBIL1, MIA2, CXCR4, COX8A, NOVA2, DIO2, NFYA, XRCC4, XPO6, ERCC2, TOMM40, F5, LRCH3, VWA5A, FASLG, TEC, AQP2, KCNE2, AP3D1
Column: mmc1.pdf-176-ACVR1

Genes (50): MDH2, CASK, DUS1L, LRRC47, COL13A1, WDR48, SPOUT1, SIGLEC8, FRY, LBX1, RPS23, PSRC1, FAM162A, ST3GAL6, TCERG1, GPX7, MRPL3, MLYCD, GKN1, MDM4, TPMT, IBTK, BSN, CSE1L, AQP3, P4HB, SDC1, PSORS1C1, MTSS2, MAP1A, BUB3, PRM2, ATP1B3, MCM9, WWP1, OTOF, GP2, HNRNPR, SCRIB, AGBL2, ZNF207, COPS2, CDKN2A, RNPS1, FEM1B, LPAR2, RPS14, ADAM21, PTBP2, LMAN1L
Column: mmc1.pdf-177-UFL1

Genes (47): KCNAB3, PRPF40A, NR6A1, NRG1, CDHR2, HSPA4, TFE3, PPP1CB, SLC38A2, PPP4C, PKM, PCSK6, PDP1, PAICS, NLRP3, RASGRF1, WDR43, CALU, NDUFA13, HDDC2, CIITA, GEMIN2, NLRP1, MRPS31, GNAZ, U2AF1, SMUG1, CCNI, TMPO, BRAP, CRP, RBP4, CAPN3, DNTTIP2, ASIC1, BCL10, XPO4, STIP1, CCT4, ADIRF, ARNT, RINT1, RECQL5, AASDHPPT, APRT, CASZ1, MNT
Column: mmc1.pdf-178-DBI

Genes (50): MTNR1A, RAB1A, ZNF614, LANCL1, GPR107, POLG, NEK2, PLSCR1, CNPY2, SH3GL1, DNAJC11, ACBD3, DOC2B, ZFP64, RRN3, ZNF23, LAMTOR5, PSMD10, PPP4R3B, TMEM243, PCLO, DIO3, N4BP2L1, SETMAR, HNRNPD, ATG13, PRRX1, DAGLA, RETREG1, CELF1, SREBF2, GJA8, RREB1, PML, TAF4, ZNF302, GPX1, RPS4X, MYO9B, BMPR2, ITGAV, MBP, BCAN, ZNF76, KRT84, BRS3, GOSR1, WARS2, DOCK9, HERPUD1
Column: mmc1.pdf-179-GLTP

Genes (44): DOK4, CUL5, ZDHHC6, CDK17, DYNC1I1, LCE2B, STC1, PBOV1, SRBD1, CLCA2, KIFAP3, SOS2, ROBO4, MAP7D3, NIPSNAP2, ME2, PRKAR2A, MAPKAP1, DHFR, P3H1, ZNF268, ITGA2, ECM1, HNRNPU, USP4, APRT, LST1, RNF123, PLAAT1, CLTA, KIR2DL1, DIS3, SLC75A1, DHX9, RXYLT1, YME1L1, CORO1B, SAGE1, SCLY, TTC38, NRIP2, CCDC88A, APPL1, BCKDHB
Column: mmc1.pdf-180-GPR68

Genes (39): DCTN3, ESRRG, POR, ATP2B4, KTN1, AFG2B, EIF4EBP1, LZTS1, TAS2R3, RTRAF, ATP2A2, EDN3, CGRRF1, TM9SF3, SLC6A20, CARTPT, ERAP1, HSDL2, NSUN5, AIMP2, ACP1, RNF144A, API5, LILRB3, MRPS12, PTEN, MEF2D, SH3BP2, PTHLH, CIDEA, ZNF174, GAPDH, ULK2, C11orf58, ANP32A, ENDOD1, WRAP73, MAN1A2, EIF2D
Column: mmc1.pdf-181-APLP2

Genes (49): MYO19, MAP4K4, RSU1, GAMT, CEL, MED9, MRPS10, ADGRL1, MYF6, PANK4, MAP3K7, GPR39, MAGIX, AKAP1, TBC1D2, ADGRE5, S100A1, CSDC2, TAX1BP1, ATP5PF, TMCO1, KITLG, UBR2, DRC8, PPP3CA, LTBP1, RUSF1, SS18, CCR4, ABCC9, SAP30, DNAJB12, ATG101, TRIM27, PDE6C, IL25, SDHC, ILF3, TBC1D2B, CHRNE, ASMTL, GCNT1, EFCC1, SNAPC5, SEC62, SYNRG, ADIPOR1, CDC42EP2, MAGED2
Column: mmc1.pdf-182-VDAC3

Genes (43): ZNHIT3, POMP, GNG7, N4BP1, GHSR, TMEM87A, COBLL1, FKBP2, ZNF235, SRRT, PICALM, LBP, POLR1C, LILRB2, NCOR1, YARS1, TCF3, TBCD, CD63, NR1I2, ANGPT1, KLF4, USP12, FLNB, LYPLA2, B3GALT4, SDHA, ZBTB38, CLEC2B, CLOCK, CFDP1, AAMP, NPC2, PSG1, SSRP1, HPCAL4, RAB3GAP1, ZNF43, CHRNA4, IRX4, HGH1, HIPK1, DCAF11
Column: mmc1.pdf-183-CRELD1

Genes (48): SLC43A1, CASP8, IDH3G, ZNF146, ZDHHC18, CLASP2, PDPR, ZBTB43, ADRA2A, PSME3, ANAPC13, SUV39H1, SEC61G, FAM186A, SEMA4F, ABCC10, MAU2, PRR3, NUCLEOLIN, ATP13A1, NDST2, POLG, EEF1A1, POLR3C, RPRD1A, SNRPG, ZNF324B, GUCY1B1, API5, PTPRT, PXDC1, JRK, SUPT16H, ATP5F1C, ARPC4, CXCL5, ERICH1, ZFC3H1, AP1AR, WDR5B, PSMB7, RAE1, PCYT1A, RAB11FIP3, TLR4, ATP6AP2, ENGASE, QKI
Column: mmc1.pdf-184-BFAR

Genes (43): PEX14, KDM6B, TMPRSS11E, ELOB, NDUFB2, SRF, ASB4, E2F6, PGK2, MTSS1, FBLN1, KANSL2, RPP30, DDX10, KIF1A, SUOX, NPHS1, GAPDH, USP1, SHROOM2, RIOX1, ENY2, H2BC15, GPATCH1, GATA2, RUFY3, IL5RA, CPA4, PCM1, PIEZO1, DHRS2, VPS35, GCA, COPS3, MFNG, PRKCH, TPI1, MAP3K13, TUFM, RCC1L, RALB, CHRNA3, MST1
Column: mmc1.pdf-185-UGT1A1_UGT1A_4_UGT1A9_UG_T1A6_UGT1A8_UGT1A10

Genes (43): MEPE, USO1, POLR3B, ARHGAP6, ARTN, FHIP2B, PALLD, TAF4B, ATP5F1C, FNBP1, IFT74, NT5M, E4F1, IMPA1, CSHL1, TTI1, TGFB2, NECAB3, SPCS1, CYRIB, ARL4D, CEP57, SLC38A2, CEACAM21, SYNM, PSMD11, COMT, COL2A1, TIMM17A, IFT25, MAP2K5, RBM47, RTCB, SUCLG1, PPIH, NR0B1, TIMM8A, DUSP3, BAZ1A, APOL5, HHEX, ASRGL1, RBM4B
Column: mmc1.pdf-186-TMEM35B_ZMY_M6

Genes (40): PPP3CB, RAB22A, CLASP2, NDUFB11, PITPNA, LMF2, ZNF318, GOSR2, FGFR1, HOXC4, OR10J1, NEDD4, MOAP1, GYG2, CPQ, ACTR5, PSMD7, RBM8A, CNTRL, DAD1, NEO1, ALLC, ZNF473, PSMD4, HES1, AVL9, SCAMP1, DNASE1L2, HCFC2, ZNF665, BUD31, MAPKAPK2, CSNK1A1, TNFRSF10B, MYH14, GNA14, THOC5, GOLGA1, COX5B, MKS1
Column: mmc1.pdf-187-TCTN3

Genes (48): KIF5B, GNG13, CABP1, SLC25A24, CERS2, RAB15, BAD, PEX1, H3-3A, LY6H, ZMYND11, ZNF267, ANAPC13, GTF3A, RARA, EIF1AX, SVIL, PIN4, GGA2, FBXO17, PNKP, ANXA13, AQP3, CYP2C9, OSGIN2, LARS2, LMAN2L, TRA2B, CCDC28B, IGF1R, RASL11B, NSUN3, USP36, MED8, GCKR, VPS72, API5, MFSD11, SCN5A, POLR2A, TGFBRAP1, G3BP1, TMEM184C, SNRPF, HES1, DLGAP2, SRSF10, CENPI
Column: mmc1.pdf-188-RRP7A

Genes (48): PSMA4, HSF2BP, TBC1D5, DR1, SNRPA1, ATP5F1B, ATAD5, RAF1, VDAC1, RPL35A, SLC6A2, RAB2A, PDCD6IP, HNF1B, GSAP, GRSF1, SMARCA2, FAM193A, HECW1, GNAT1, PPP1R3D, TGM1, KLF5, ELP4, PPIF, DCX, ITSN2, EXPH5, PPP1CC, PPY, MAP3K7, WDR45, GPR65, NFYC, TMEM144, CTRL, COBLL1, TXNL4A, DNAJC1, BTG1, SP4, BDH2, TSFM, MARK4, RIN3, COLEC12, PUDP, ABRAXAS2
Column: mmc1.pdf-189-MPL

Genes (50): TFF1, IL36A, DHRS7B, ADAM30, TUBB4B, PWP1, IPO5, HOXC6, COMT, STMN3, MAFB, IMPDH1, CXXC1, TSPO2, SURF2, HOXB13, SERINC1, PIGV, SIDT1, LMBR1L, RIN1, GJA5, GRM6, RHCG, RETREG2, IL10RB, FGFR2, PXMP4, DLC1, HIF1A, EIF3B, SERP1, WDR11, RMC1, SPRY4, DNAH9, MUTYH, TCF7L2, COPS6, CHRNA3, ZNF587B, NR6A1, SLC5A3, SERPINB8, CTBP2, FAM13C, TBC1D13, QKI, IDH3B, NUP133
Column: mmc1.pdf-190-OAS1

Genes (42): WWP2, SLC52A2, SACK1E, FGB, DEPDC1, CSNK2A1, AK2, TRIM3, CLCC1, NEK7, DLEC1, ARL8B, PTGES3, EYA4, MED20, ANXA9, TDG, EIF3M, RPLP1, FBXO9, SYNCRIP, CDH4, UBE2K, CALD1, H4C8, UBE2V2, NUP210, H3C8, P2RY4, RXYLT1, PMCH, CEP152, IVD, PACC1, CTNS, ZFHX4, TRIM23, EIF5, DPT, NDUFS1, SCFD1, CACNB3
Column: mmc1.pdf-191-Unnamed_0

Genes (40): PLAU, EML1, ERG28, FNTA, ASB1, MBD4, CUX1, PYCARD, PCID2, MAPK14, EXOSC2, CPD, TNKS, PHF1, TBX1, STAG1, UBE3A, CYP2C9, BMS1, RASAL2, HDAC6, PODXL, TRIM33, SLC6A2, DDX52, ITGB3, RALBP1, NAP1L1, PIGF, ZNF292, TGFBR2, SLC2A9, ATP5MC3, KCNAB2, DARS1, PRAMEF10, GMDS, MORC2, TMEM53, PRKX
Column: mmc1.pdf-192-INPP5B

Genes (42): G3BP2, MICAL1, CDK17, HGSNAT, LRAT, SIK2, MRC1, GTF2IRD1, SLC17A4, DUSP14, SLC11A1, PAPPA2, SNU13, DHX32, EDIL3, CEBPA, GTF2B, CHD1, MMP16, SPTB, CHIT1, SERTAD2, ABI1, RAD9A, MYH10, VCP, FAM90A1, CDS2, NCR2, NFYC, TIPRL, C1orf21, ATP6V0C, MED24, NMUR1, SSH3, PSMA1, MXD3, RAI1, TMPO, ACAP2, TRAM2
Column: mmc1.pdf-193-PLSCR1

Genes (40): LEPROTL1, KPNA1, WDR77, OSTM1, CEACAM1, RCC1, KLK14, PHTF2, RALB, DYM, EGF, NPR3, PDZD8, TP53BP1, IGH, BIN3, GJB4, PPP1R8, DR1, CLDN7, DYRK1B, SLC24A3, OBSCN, SFSWAP, HPS5, YIPF2, DTNA, RABEP2, TINF2, INTS14, RLIG1, SEMA4A, C11orf16, RANBP1, LMNB2, CA5A, CDK10, TMEM161A, IFNA17, ATP5F1A
Column: mmc1.pdf-194-EFNA5

Genes (44): SYDE1, WIPI2, RGS11, GUCY1A1, TERF1, CPNE6, TMX2, BAZ1B, DKK3, CADM4, NUDT9, EIF1, RHOQ, ZNF212, HDAC1, PPARA, GNAI3, PFDN4, NPRL3, ZNF322, PENK, AGK, UBE2N, H2AC25, CPD, ACADL, PCDHB8, NAP1L1, CD58, ACRV1, MYO9A, PNISR, ATIC, KLHL20, WSB2, RPL18, RAB35, FGF18, POT1, LILRB1, PIK3R5, RGCC, CARS2, PTBP3
Column: mmc1.pdf-195-MYNN

Genes (46): SIRAL2, MCM10, PTBP1, NUFIP1, BAX, CYP2A7, TMEM50B, LZTS1, HFE, KLHL2, CLC, RPL22, CDK5R1, P2RX6, ACAN, WDR77, ZNF143, EEF1A1, WNT6, MERTK, ITPR2, NRSN2, KRT33B, PLCB4, ICE2, TESK1, HGH1, TARS1, GTF2E2, TTLL5, ZNF552, NID1, GMFG, CDC42EP3, RHOD, ADAMTS8, PMVK, ZNF764, RAB32, TUBAL3, RUBCN, ASPN, SMC2, SLC6A12, NIPBL, RANGRF
Column: mmc1.pdf-196-KIR2DS3

Genes (47): GTF2A2, LDLRAP1, PAX5, VIM, SERPINB13, ZNF804A, DENND3, PUM2, TRIM45, ITPKB, SFTPB, AMZ2, DTNA, HNRNPD, GRIK2, BACE2, IL13RA1, STXBP3, SERPINE2, KAT8, DHX8, MITF, CHST10, SDR39U1, UBE2H, INO80B, TRIM33, ZNF85, AURKAIP1, RNF122, TXNDC9, GDI2, STX18, MYL4, GPATCH3, CCT8, RRP1B, CAPRIN1, USP24, ZNF217, SCAMP2, CEP76, CDH15, STK10, EPHB4, DPEP1, ARHGAP12
Column: mmc1.pdf-197-DNAH3

Genes (38): NELFCD, ARHGAP10, INPP1, GATA2, MFAP3L, TEX13B, RBM28, CEACAM3, ATG4B, PUS1, STAP1, CCDC22, PCBP2, ELOVL5, GRIK5, NAA35, PRDM1, GOLT1B, DNAJC28, RNF111, BEX4, LIMD1, EPM2A, TMPRSS15, ERBIN, MED12, SH3BGRL3, LSG1, MYEF2, NXT1, IL13RA1, SBF1, SNCG, PIGL, DROSHA, MRPS7, MCRS1, TOR1A
Column: mmc1.pdf-198-STRADA

Genes (43): GRK4, STX17, PRNP, URM1, PDE5A, CASP1, HRK, HHAT, DDX1, TOLLIP, CYB561, RET, WDTC1, KDELR2, NDUFAB1, MPI, SMYD3, EMX1, FOXJ2, ITPR2, PRPS2, MAB21L4, STK17B, PRR11, MAP1LC3B, TAC3, ECHS1, C5AR1, INTS7, KRT3, YTHDF1, MAMLD1, ASNS, PINK1, KDM4C, RBM3, TMEM33, ABCC1, COX5B, PAX5, FAM13A, MTHFR, NDP
Column: mmc1.pdf-199-CAMSAP1

Genes (42): PDHX, TMEM214, DKK1, PIAS4, TFPI, MOGS, ARFIP1, GYS1, CLIP2, BNIP3L, IL6R, POP7, MAD1L1, UTP18, SEC24D, CCDC134, CEMIP2, TSC22D2, HNRNPD, UQCRFS1, LRRC40, IL23A, TEAD4, EIF3A, TXN, DIDO1, CHEK2, HFE, GYPA, HOXD1, COPS8, TMEM151B, HUS1, DESI2, PTCD3, PSG1, CDK13, REEP5, IL16, RAP1A, TRIM2, SH3BP5
Column: mmc1.pdf-200-CUL4A

Genes (46): WDR83OS, NCBP1, APP, CLPX, UFC1, RAB22A, TWSG1, BTK, ACTR6, PRRG1, IFT27, OLR1, TUT7, CAMK2G, PTN, CD163, FAM168B, NUP214, MBD1, EEF1D, NFX1, CCL1, CUL3, MIER2, ABHD17A, NOL7, FXYD7, GLO1, RPL26L1, SIX2, CUL4B, HSP90AB1, TNP1, ZDHHC3, NDST1, RANBP2, STAT5B, UBE2D4, PNN, ALPI, CSPP1, IL37, CDC16, AP2A2, ENG, RAD17
Column: mmc1.pdf-201-CCZ1

Genes (46): VPS53, CASP1, GRB10, DDOST, UBE3B, ICA1, SUN2, ITM2B, TIMP4, SMO, CDK16, NMBR, PJA2, NDUFA9, STX3, SARS2, DSP, MAST2, TTN, IFT46, PAM16, PCLAF, PRUNE1, THBS2, TCF25, AHCYL1, KNG1, RAB33A, ST6GALNAC2, PPP1R15A, ASB1, LRRFIP1, ACTN2, DERA, IDI1, MICU2, ALG3, TPM4, NDFIP1, COXFA4, RELN, EBP, ZSCAN26, RNF115, ZNF79, RPS10
Column: mmc1.pdf-202-TMEM183B_TM_EM183A

Genes (50): STS, SV2B, MAGI1, NPVF, WSB1, DYRK1A, CFAP43, BRMS1, AK2, JAM3, FRMD4B, GNPDA1, MAPK8IP3, TSC2, NIPBL, FBLN1, NUP98, DRD4, CACNA1B, GJB5, TRIM16, SUPT20H, PRELP, METTL5, ZC3H3, CDKL3, MYL6, TAB2, C6orf15, CSRP2, HHLA1, CAND1, KDM2A, SLC25A3, OR2B6, CD7, TCF12, RPS10, PDGFC, SEMA3C, ZNHIT1, TM2D3, RSRC2, ZFR, ETS2, RBKS, GRSF1, TRO, THOC1, PTPRO
Column: mmc1.pdf-203-EIF5

Genes (51): LHX6, YLPM1, TOP3A, MCM3AP, CDH6, CAMK1G, SEMA3F, OSBPL8, VPS13A, TOX, GH1, SLC39A9, BCL11A, TMEM39A, ADO, HRH3, COMMD4, FGF4, SIRT5, PDHB, CDC14B, PNN, PPP4R3A, FUS, FICD, ABCC10, ITGB1BP1, KAT6B, LEPROT, GDAP2, LGALS3, NDUFA8, ZBTB20, SSR1, AKR7A3, IFT122, YWHAZ, TBCCD1, GBX2, PPARG, DHX35, MYH14, FARSA, METTL13, ATF7IP, CNOT4, NDOR1, PRKAG1, ITPA, RPS27A, RGS19
Column: mmc1.pdf-204-ORM2_ORM1

Genes (45): RPGRIP1, NOS2, NAT1, DRC8, GABPB1, PA2G4, SET, ETFDH, NTRK3, MAPK1, NGLY1, TBL3, BRD9, GOLIM4, FUT6, ACBD4, PPP1R2, CRYBA2, RASA1, EZH1, YIPF6, SLC6A4, PGRMC1, TLK2, SF3B3, AP2S1, NDUFS2, CYP20A1, CFLAR, IL13RA2, TLN2, CTXND1, TSR1, SUPT7L, EFR3B, SGF29, IK, UBE2B, DOK1, CSNK2A1, CDC27, TOX4, DUT, ESR2, CHP1
Column: mmc1.pdf-205-PODXL2

Genes (46): FAM168A, CYTH1, STARD3, FLI1, ATXN7L1, SHMT1, CUL4B, NSL1, ALAS2, ITGA10, ATP6V1E1, KIF2C, SAP30, NUP153, RASL12, TRIM22, ALG8, KDM5A, TRIO, PLPBP, WDR1, ATM, DGKD, ZBTB1, GABBR1, EIF2S1, PTOV1, APEX1, ETFA, ALOXE3, DHX9, THBS4, LENEP, COL4A3, TBC1D22A, TMCC2, INPP5D, USP34, FHOD1, GPRC5B, HMGN2, FBXO11, NSFL1C, RAB5A, FGD6, DYNC1LI1
Column: mmc1.pdf-206-CTBP2

Genes (47): XPO1, CRYBB2, GRIA3, SLC25A5, ADNP2, MRPS11, MAST2, POLDIP3, CTCF, TCEAL4, FABP7, NDUFS3, SPCS2, SLC1A1, ZMYM2, VIPAS39, NR1I3, ZFAND5, F11R, CCDC93, AKAP13, NCOA3, TMEM43, GGA1, SLC1A6, MSH3, PSMC1, KATNB1, EID1, ARFGEF1, AIRIM, PSMC5, BPTF, AK1, GOLGA4, SPN, CASP4, FGFR2, AKAP8, RB1CC1, ATP6V0C, GPRC5A, SMIM7, NCBP3, ASIC1, SLIRP, ATP5MC3
Column: mmc1.pdf-207-CRISP1

Genes (42): ARHGAP17, RAD23B, MACROH2A1, VEZF1, PPIG, GAPDH, EEF2KMT, FOXF1, TRMT1, GRIP1, SAT1, RSF1, SHISA6, CLASP2, ZNF292, GRM3, ELAVL1, OPHN1, COMMD8, IQCH, VTCN1, UBE2NL, CASP9, ZNF573, PTPN21, HNMT, PTPN12, FBLN1, SLC7A8, DYNLRB1, EIF3I, PRPF31, NDUFB3, MARK2, CDKN2D, MTOR, PIP5K1B, FEM1B, AGTPBP1, YIPF4, TMED2, ACRV1
Column: mmc1.pdf-208-PLPPR2

Genes (34): PCDHGA10, TIMELESS, LYST, CREB1, ATP5MC1, PIK3R2, MED7, MSR1, UBR5, ITSN1, QKI, AURKB, USP1, NKX3-1, MSRA, SLC22A14, EIF4EBP2, AIP, PSMB2, UMPS, FBXO11, UNC13A, ASCL1, ITPK1, TPP2, FASTK, CD244, SCYL2, CASP2, STAM, H2AC6, CHAF1A, NCAPD2, OFD1
Column: mmc1.pdf-209-C9orf116

Genes (49): RETREG2, RAB31, MOCS1, CD226, CREBL2, HOXC11, THRB, ISOC1, LAPTM5, CACNA1G, CAPN6, YTHDC2, ZNF207, DLGAP2, TBCA, UQCC1, SLIT1, CAP2, SPN, SLC35E1, BTN3A1, TMED10, OARD1, GPI, DDB1, RBL2, WSB1, CLDND1, ZMYM2, METRN, ARL4C, SRSF1, CCDC28A, ATP5F1E, DDA1, RANBP10, DNAJC8, SI, FDPS, GPR21, TCFL5, TAF6L, RANBP9, PLA2G6, MLF2, GCN1, JAK3, PI4KB, ZNF639
Column: mmc1.pdf-210-PKN2

Genes (38): GNPTAB, HMG20B, RUNX2, ALG13, AQP4, CSNK1A1, PPP1R2, TRIM38, TPP1, ENTREP1, RARB, RGS6, PHKB, MOB4, XIAP, POU5F1B, GSTA1, BRWD1, PPP1R13B, CIITA, SERBP1, KLK2, LAPTM4A, HECW1, PRKAR1B, STK3, GUCY1A2, SPOP, SRRT, USP9X, SPAG9, CNGA1, OCRL, PALM, SYT17, SP100, HPGD, ARIH2
Column: mmc1.pdf-211-ERP29

Genes (53): VCP, ENPP1, PIN4, KCNJ1, COL11A1, RTCA, RO60, TAF2, GNG4, SP100, ALDH1A3, TADA2A, PELO, RAB1A, KLF12, BCLAF1, GTPBP1, FBP1, MAPRE1, SKP1, C9orf40, RABEP1, MARK4, LMO3, ARHGAP32, CCNA2, HSP90AA1, KSR1, WASF3, PHYHIP, ABLIM3, TUBG2, TSLIG2, SNX17, ACTR8, MORN1, ZNF692, NOAZFP, PLXNC1, USP46, MGA, CDK4, UROD, SEC22B, GINS3, EIF4E, DIMT1, SNED1, LRRC2, CSE1L, PNPO, GCAT, MOG
Column: mmc1.pdf-212-C3orf14

Genes (38): GNG11, EXOC1, FGF2, CYB561, DAPK1, LZTFL1, ZNF45, LRRC8D, LMTK1, RPN2, EGFR, PDGFA, PLN, EIF4E, TAF9B, CHRNA2, GDI2, PMPCA, TM2D1, SEMA7A, OXCT1, TWF1, CDC40, ETV5, CCL19, DMC1, MED4, PDE4A, SELENOT, RAB40C, SF3B1, KCNJ3, SPRY1, HMGXB4, SNRPE, PPP1R7, ARIH1, LST1
Column: mmc1.pdf-213-DNAJC24

Genes (39): TNFRSF25, ZNF749, NFATC2IP, RBM39, PLCG1, RPP38, UBC, COPA, ADAM12, TOP2B, RARB, CKAP5, NUP214, SERINC5, ING1, NRAP, KRT33A, GRAP2, CNNM3, NFX1, TRIM10, ITGB2, MTX2, RNF14, SRRD, RER1, METTL13, CALU, HGS, CYP7B1, TUSC2, CHD9, COPS5, TNF, PXMP2, ELF1, HMG20B, FRYL, RNF40
Column: mmc1.pdf-214-HADHA

Genes (42): FAM3C, JRK, PFKFB4, AFG2B, RPGR, PHB1, BCLAF1, AP4E1, PAPPA, PRKD1, SIKE1, CLCA1, AGRN, PPID, RAB2A, LAMC1, BNIP1, RUSC1, GREM1, DVL2, HMBS, TIPIN, LTK, PKLR, FUT3, PSG6, PLSCR2, PLCB2, AP1S2, BRD1, SUGP1, OSGEPL1, LSM7, ST3GAL6, SEL1L, PKMYT1, MED6, CNPY2, RUFY3, SMAD2, CSK, CAPN3
Column: mmc1.pdf-215-RBM6

Genes (33): APAF1, DDX11, PRMT1, CFTR, CDCA4, RAP1GAP, PPARD, ANP32A, STN1, MAGI2, BAD, NUP210, GABARAP, MFAP3, SLC16A5, MZF1, POU3F2, CBX1, NR2C1, BECN1, APEH, XRCC1, HIP1R, ACTL6B, SNX1, PRKCSH, ATXN7, POLDIP3, PIGT, CDH16, TNFRSF8, ABI1, RALGAPB
Column: mmc1.pdf-216-ALG6

Genes (49): COA1, ELK4, TRIM10, TMF1, RAN, EFR3B, PKNOX2, FBXL15, SMS, TRAP1, ZNF329, IL23A, LILRB5, ACSL5, SLC6A5, MTG1, FBXW12, SVEP1, CAP1, MRPS30, DCUN1D4, FURIN, POPDC3, EEF1A1, AJAP1, NDUFB8, TTLL12, RAD21, GOLPH3, CREM, SPC24, ZBTB17, DKK4, NADK, CCL22, MEGF9, CD163, RARS2, NCDN, BTG4, JRK, HSPA4, ATG2A, FAM149A, NFATC1, CFLAR, AKAP17A, EHMT2, MFN1
Column: mmc1.pdf-217-MIR3654_EEF1_G

Genes (41): PML, POP5, MASP2, TRAPPC9, POLR2B, PA2G4, IER2, SCARB2, EZR, BUB3, KPNA2, PITX1, MED17, CTBP2, IGSF1, ACTMAP, GLE1, PRDX2, CFAP410, ITM2C, DYSF, CANX, FRY, XKR8, POLR1F, SPRR2B, TNFSF13, CDC23, RAB31, FOXC1, ACACA, SEL1L3, MTCL1, DUSP3, EMID1, MRPL44, SLC35C1, TRMT13, ZNF335, GOLGA5, ARFGAP2
Column: mmc1.pdf-218-C2orf72

Genes (43): LPIN1, IFT27, TRPC4AP, CRYBB3, ATP10A, MED8, ZMAT4, DNPEP, NGDN, PREP, SSX2B, MPZL1, SIVA1, MKNK1, SAMM50, SFN, EMC1, PDE8A, TBCE, WNT6, YJU2B, UGT2B15, FOXO3, ID1, LPP, NFATC2IP, NFU1, USP46, HNRNPC, TMEM41B, MRPS14, SMAD5, CYP1A2, ACTR1A, MIOS, TAF4, CTTN, PLOD3, EGFR, CANX, RECQL, MLLT10, COL4A1
Column: mmc1.pdf-219-NPIPA5_NPIPB5_NPIPB11_NPI_PB8_LOC61303_7_NPIPB4_NPI_PB3

Genes (42): DDX39A, CENPQ, OXT, CD180, ACTR3, PNPLA4, TBL1X, VAMP4, EPB41L1, CBX3, IL1RN, ZNF813, CDC42EP4, LDB3, RGS11, PDPN, TMEM41B, PNLIPRP1, ATP6V0A1, FASTK, MS4A4A, IDH3B, PTGES, MTSS1, CD1D, HFE, TBK1, HPS1, PRSS12, AKR1B1, CDC14B, PPP2R5A, H2AZ2, PPIE, YWHAQ, NR2E1, C9orf78, SLA, NSMCE4A, NDN, HIPK3, ATP5F1C
Column: mmc1.pdf-220-PTPN2

Genes (45): ZNF587, LCP2, UMPS, RAX, PHF3, LTBP2, PIGC, ST3GAL4, TNFRSF1B, BRF2, KPLCE, PSMB1, MTMR2, SYNGR4, TAS2R1, CHMP2B, ILF3, AAMDC, SRSF10, UFD1, STK38L, ZNF638, APLP1, TRAPPC10, AP4E1, MUC8, TAOK3, ATP2B2, SERPINB13, CTIF, VPS26A, ZFAND5, ZCCHC2, RHOBTB1, KDM4B, CHKB, CTBP2, MYL10, CEP70, NR3C1, MISP, SOCS3, ANKRD6, CDK13, PNP
Column: mmc1.pdf-221-PGLYRP1

Genes (41): OTUD4, GRK2, ADCYAP1, CCNP, RPAP3, UBL3, HOXB2, PHLDB1, KAT6A, ARAP1, PASK, MPZL1, BLVRB, FASN, TMBIM6, MFF, DNM1L, CCDC91, HLA-DOB, SPTLC1, TMEM59, SF3A1, CERS6, CDH4, TARDBP, RHOQ, PCBP2, FLII, HMGN5, KPNB1, GLUD2, MTMR1, CFLAR, GAS7, ACIN1, ASCL1, KRR1, HSBP1, TCEAL9, PAIP1, APBB1
Column: mmc1.pdf-222-MELTF

Genes (31): CDC42, NACA2, CLN3, ZNRD2, TNFAIP1, ASXL1, PWP1, NACC2, F12, DERL1, ENO1, TNFRSF21, SNRPC, PAPOLA, COPB1, PPP2R3A, MIIP, PTP4A2, PIP4K2B, LSG1, FAN1, NRDC, CHCHD3, ARPC1B, DHDDS, RNF38, TCF7L2, NAA10, GM2A, DYRK1A, PSMD14
Column: mmc1.pdf-223-WAC

Genes (46): C5orf22, POGZ, QTRT2, RBBP7, PPFIA1, PTGIS, RYR1, PDS5A, AURKC, INTS6, SDHC, NDUFB2, SEC24C, PGAP3, PSMD11, CHRNA6, SIGLEC6, IP6K2, PRKCSH, CNR2, UBL4A, SCNN1A, PDE6H, PHTF1, NDUFA3, KDM5C, BLOC1S1, LAMB2, TOM1L2, SAP18, NCAPH2, B4GALT1, IRF3, SNTB1, TRAM1, VARS1, DPM3, SLTM, PAFAH2, CATSPERZ, MTMR3, PBX2, GMEB2, PRSS16, SARM1, WIPF2
Column: mmc1.pdf-224-PALMD

Paper: PMC11732233 (part 3 of 6)
